Paper: PMC5928200 (part 4 of 4)
Source: Rummagene, which extracts columns of genes from supplementary tables. Genes are given as human symbols even where the study used another organism, and not in the table's order.

Column: Data_Sheet_3.XLSX-turquoise-Unnamed_0
Caption: check the blastocyst-type-specific co-expression networks (modules) and summarized in Figure S5 and Supplementary File **3**  Click here for additional data file
Genes (1796): RAD51C, PREP, AP4M1, ZFP57, MTCH2, MED24, PCLO, NUTF2, YAP1, SRSF12, SUCLA2, WSB1, KDM4B, LAMA1, LTBP4, BRWD1, RFX5, NAA15, XRN1, PHC1, SMC6, CAP1, RPS19, SPC25, KIF1B, SLC35E2B, PSMD14, BNIP2, FOXRED1, RAB11A, ATP11B, ZNF329, LPCAT3, TMA7, ZBTB3, DPH3, RPL17, BIRC5, TLN1, SMC2, BCAS2, NFE2L1, KIF24, ABL2, TBL3, TXNDC15, CPEB2, OXSM, KIF20B, TOP3B, VPS25, DCAF13, WDR6, PGM3, ANKRD10, PLCB3, SHF, NEDD9, TGFBR3, POLE3, ERGIC3, MAPKAP1, NARS2, CTSV, CTR9, PPARG, TACSTD2, MAP3K4, CMTR1, EBAG9, TMEM125, EXT2, RBM42, GATAD2A, REXO2, BZW1, YWHAG, ZNF644, HMGXB4, WNK1, ABCD3, BORA, RTCB, NDUFB9, CUX1, GPI, APBA3, RSRC2, ELMOD2, LSM14B, SUPT6H, LAMA5, RPL28, PPP2R1B, MELK, NAPG, AIMP2, H3-3B, ZFX, CCT7, VCPIP1, SKIC8, MICU2, EDEM1, DNAJC25, SBDS, MRPL3, POMP, GDPD3, BANP, XPNPEP1, POLR3B, ARL3, DNAJC14, HARS1, PDIA4, RCBTB1, DNM1L, COL7A1, RPAP3, TAP1, SLC16A11, RIOK1, TAX1BP3, GEMIN7, DDOST, RECK, BCR, LRIF1, ASB3, HTT, SRSF2, COPS3, CCDC68, COPB2, DHX9, NSFL1C, CNTRL, FYTTD1, GRM4, PGD, DHRS11, RAB5A, MTHFR, DCTN4, TEX264, ZBTB14, KLHL7, TDP1, ORC5, DDX3Y, KANK1, NAP1L4, ELL2, UNC45A, SLC39A1, RBM45, CDC26, CCDC22, CCDC137, DTNBP1, GTSF1, KLHL36, WASHC4, PLOD3, LARP7, CC2D1B, EIF2D, ATP5F1B, MCOLN2, ZDHHC24, UBR5, MICALL2, GPX1, ALS2, DLG3, SREBF1, TMX3, NLGN2, PSMD11, ARIH2, HAUS3, WDR7, ZNRF1, AKR1B1, NDUFV2, DCAF12, MOB2, PERP, NEU1, PCYT2, ALDH7A1, TSR1, YWHAQ, CCSAP, UTP6, FUS, SGTA, TMEM63A, PPP4C, AK2, RPF1, TRNT1, SCCPDH, NCAPD2, EIF2B1, DKC1, EIF4B, TMEM209, XPNPEP3, TARS1, GGPS1, TMEM131L, RPL18, PTOV1, MVP, ETHE1, DPY19L4, COPS6, CRADD, SUPT5H, RNF180, CALU, INTS4, SNRPD3, TBC1D19, KIFC3, RPUSD3, BAG6, SPAG7, PAAF1, PEX7, KIF23, TRAIP, FKBP15, STRN4, GAPVD1, POC1A, RSL1D1, CA5B, METAP1, TRAPPC3, ACTR2, NKRF, SPCS2, FAM169A, TDP2, SUMF1, PMPCB, BCLAF1, VDAC2, SNRPD1, ENDOD1, PPT1, HAUS5, MMS22L, PRPF18, TLE4, EIF4A2, COL6A2, C3, IMPDH1, ARFGEF1, NDUFAF1, MRPS18B, DDHD2, ZNF283, MLLT1, RNASEH1, TARBP2, GPATCH3, HAX1, CD48, RPL37A, LIN9, NOP2, SCFD2, GHITM, RPSA, BOP1, KPNA4, CUEDC2, WWTR1, NEMF, PPIA, WDR3, COMMD2, SAAL1, TCTA, GCN1, MRPL33, BBS9, ENTR1, UBE2D3, PSME3, STXBP4, MIA2, CREB3, MRPL17, STK35, ACSF2, OAZ2, RPL8, GMPPB, EI24, TFIP11, AKIRIN1, TRIM46, XBP1, KIAA1217, CREBZF, INTS3, PPM1B, PPP1R14A, CCDC97, FKBP2, ATP5MC3, CKS1B, GCNT7, ZBTB17, GATA6, RTF1, PPIL4, CCDC43, NKIRAS2, COPB1, AP3S2, TMEM59, MDH2, EIF2S2, TMEM258, MCM3, RNF8, HSD17B11, ADD1, FKBP1A, DCTN1, UBE2A, RNF19B, RINT1, EMC2, TMEM11, ZFHX3, DBI, CEP57, MRPL20, GNMT, SLC20A2, MMGT1, ZNF35, FANCA, CDV3, SMAD5, SCNM1, SLC43A2, FDXR, PPME1, KATNBL1, FAM133B, MRPL34, DCBLD2, RMDN3, HM13, NUF2, ZNF829, TOMM7, KIF3A, ARG2, STARD7, RPL35, REEP4, RAD21, PPP1R9A, MMAA, BAG2, HSPH1, NCBP1, PAPSS1, SNX22, DVL2, GMFB, SPG7, CNOT7, KPTN, FNTA, SLU7, PRPF31, TBC1D17, NPL, AASDH, BCAP31, ITGB1, CAPG, PCMTD2, RAD52, IL1RN, PNPLA2, FBXL14, SPATA21, SPATS2L, AATF, OSBPL3, HACL2, ATP5F1A, ZBTB43, CDC40, CSPP1, DENND1C, SMG5, MSRB1, BSG, SIRT4, AGPS, FAM91A1, MTO1, IARS2, POLR3D, ZNF394, CAMSAP1, TCTN2, HACD3, SLC25A11, MTERF4, RUVBL2, GOLT1B, GRPEL1, HSDL2, RPS24, LCMT1, LAS1L, IMMT, CCND3, MANF, CHMP1A, MYD88, VPS37C, ATP5IF1, SMARCAD1, TUBD1, CDH1, OSTC, NAGPA, OBI1, UBP1, TENT5C, ATG3, SELENOS, KHSRP, TIMELESS, CLK1, ZNF512, RPN1, PRSS22, SPNS1, TXNDC11, HNRNPLL, MMADHC, PDCL3, MAPK1, CIAO2A, MRE11, AKT1, GATAD2B, TCF25, ITPA, NAXE, NHLRC3, NRBP1, LIN7C, POT1, CHMP1B, RPS6KA6, MGA, PPTC7, SNX6, ADAT1, CERS2, GTF3C4, ERCC6L2, DDB1, AIMP1, DHX15, MRM2, TAOK1, NDUFA6, UBE3B, DGCR8, UBR4, CLDN20, S100PBP, ANAPC11, POLI, UBE2N, NSMCE1, NOP10, PSMA6, SEC16A, IMMP1L, SCYL3, GNS, BLZF1, CHIC2, GUSB, PCED1B, BOD1, GORASP1, CASP6, PAK2, NDUFS5, KIFBP, ATP5MC2, BRF1, DBF4, TNFSF8, FRA10AC1, PTCD2, PDP2, MYOF, PIM1, TMEM129, THAP4, SLCO5A1, TTC5, MMP15, SERTAD2, LAMTOR1, FYB1, SFXN2, LRCH3, EIF1AD, STOM, ZNF451, VARS1, SFSWAP, EDF1, TMEM92, ATR, NT5C, SEPHS1, TPX2, CYFIP1, NOP58, NCOR2, TRAPPC8, GRHL1, PCIF1, WBP1L, NVL, PCNA, CTC1, CNDP2, NDUFAF3, SYMPK, LGMN, MCC, KAT2B, GNB1, PGS1, NEK1, CSDE1, SDC2, THOC2, PKMYT1, VDAC1, KDM5B, COP1, SRI, ARPC3, PTGR1, RBBP5, ELP2, LRRC47, PLD1, SLC7A4, TCFL5, RBM11, KDM5A, UCKL1, CLIP1, FKBP4, CATSPERD, A4GALT, CLCN2, TOMM6, POLR3C, PPP4R2, PDLIM4, EDRF1, TNRC6A, KIAA2013, TMX4, APBB3, MKKS, IQGAP3, ARL16, GTSE1, MYO18A, MED28, FCF1, ID2, CXADR, MAPRE1, MAP3K7CL, ACP6, KIF3B, COG2, RPS8, SMC3, MRPS30, TBC1D2, UHRF1, GNPNAT1, PADI2, PTP4A2, LITAF, SBF2, CEP70, EIF2S3, SPRYD7, ACSL1, INSR, ENC1, SART3, GUF1, FOXP4, TRIM2, MIER3, ZWINT, LARS2, CHID1, CSNK1A1, TMOD3, POLG2, PSMD5, KIF20A, TCP1, PNPLA6, OTUD7B, RAD9A, RBM28, LAMB1, SHOC2, ITSN1, LGALS1, NEK9, PPP4R3B, CDK11B, SPATA6, YME1L1, RPS14, SLBP, PPID, ZRANB3, CCDC71, NANS, MIS12, ZNF214, PIGS, CYB5D2, TBX3, ZFTRAF1, TRAPPC1, RNF19A, HSPD1, SRBD1, ASRGL1, CSNK2A1, SLC25A36, XRCC6, ZNF74, NUDC, PBRM1, CLN6, PIMREG, COG8, TMEM254, SRSF1, FBLIM1, NCS1, HS2ST1, TP53BP1, CIPC, PEX11G, NDRG3, DYNC2H1, BAK1, CHAMP1, PPM1D, RFC5, RSU1, POR, SMIM13, TNIK, GSPT1, RRP1, GALNT7, SLC71A1, UNK, AP3M1, DENND10, PRKCQ, EPC1, PLA2G4B, PTGES3, UTP3, R3HDM2, TIMCC, AMT, RPL19, DHX34, RBBP7, EIF4E, FARSB, SLC35B2, GORASP2, IL17D, SNX14, BCO2, EIF4A1, TFB2M, LMAN1, AKAP12, TMEM62, SAXO2, SMIM11, DDX19A, ZNF574, DCTD, HSCB, ATF6, OLA1, ADPRS, UMPS, RAB10, NPLOC4, DNAJB9, RSPH10B, CBS, CCNA2, CCAR1, FAM131A, CCDC77, NUBPL, NLE1, RAD18, BTBD2, NMD3, CTNND1, ZNHIT6, CEP43, GLOD4, TMEM86A, TBC1D9, SMPD1, FBXO28, EEF2, CSK, ESCO2, SAE1, CUL1, PCCB, SLC8A1, GATA4, HNRNPF, HYOU1, ASB6, IFNGR1, SLC29A3, CCT5, AAMP, MIPEP, ZMYM2, RILPL1, COPG1, NUP85, MTHFD1, FTH1, BRMS1, CDS2, NELFCD, PPP1R8, CYSTM1, DUSP12, ATP6V1D, MRPL24, PAK4, TOMM40, DHDDS, RNF10, CCDC47, PTMS, ZFP41, TLN2, MAPK8IP2, IGF2R, ILF2, PARL, STMN1, NDUFC1, IAH1, DLAT, ARFGAP2, EFHD2, IST1, TBC1D15, DMWD, CPOX, ZCCHC2, KCTD10, GCDH, TMEM39A, CUL4A, TGDS, FCGR2B, SAPCD2, MYO9B, CUL2, LGALS3, MPHOSPH10, CTU2, TMEM223, GBA1, CDC20, PECAM1, POLR2D, CIP2A, PHRF1, TNFRSF21, CABIN1, TRIOBP, PLA2G6, DDA1, ATF2, CWC15, TSC22D2, AURKB, HSP90AA1, PARN, LRCH1, TIAM1, HPRT1, MKRN1, SUV39H2, LRPPRC, SLC39A9, PSMD2, CCNB2, RBM47, NGRN, PINX1, RPL15, MYO6, LRRC40, TOR1B, SART1, NKAP, CDH26, KDM4A, ZNF341, POC5, ANXA6, TTC39B, HBS1L, PCBD1, TUBB3, RNF5, RAB4B, GMCL1, UVRAG, PDGFB, CSTB, NUFIP1, LYSMD4, TBC1D9B, CEP162, PRKCSH, H2AJ, APOBR, LZTS3, RPS23, CHTOP, UBA5, UBE3D, POGLUT2, MTF2, ZNF217, HNRNPH1, CDC37, RGMB, PCBP1, CHTF8, KMT2B, ABCB7, CLTA, ELAVL1, LRRFIP1, SYNE3, CHMP2B, CITED2, ATG4D, PSAP, NAA35, CFDP1, DGAT1, DOLK, INTS7, TBL1XR1, TYW1, PPP1R9B, RCC1, SMIM7, FKBP5, SRSF10, L3MBTL2, MYL9, SUZ12, GTF3C3, RAB2B, GNPDA1, FXN, NOC3L, NRM, PAK1, SMARCE1, FOXK1, SPG11, GNAI1, SENP5, TMPO, PLPBP, TAF11, NOL11, MAP7, METAP2, FZD6, ZNF335, MEN1, GLMN, NUP205, ZFP91, BCCIP, CHTF18, MAPK14, ACAA2, LARS1, PDPK1, PRKD3, SOS2, ECT2, PPP4R3A, CCT4, VPS35, MKX, TBC1D8, SCD, COA5, USP20, SPRED1, RPS3A, GPANK1, PWWP2A, HSF1, BICDL1, SURF4, SUSD2, IDH3B, PSEN1, ZNF638, MRPL27, SHCBP1, IBTK, PFDN5, DYNLL1, POLR2A, DDX46, PDPN, SLC68A1, CGRRF1, CDC42EP3, DNAJC21, MRPS9, PITPNM1, UBE4A, RWDD1, NUP37, ZNF667, NDUFA5, WHR1, RASAL2, SNRNP48, DYNC1I2, PTPRF, COMMD1, NAPA, ACTR8, VPS13C, DDX17, CHERP, MAGOH, CCDC91, SBNO2, DPPA3, PRKAG1, ARID4B, ZNF419, MSANTD2, NPEPPS, CEP63, IMPDH2, SYCE2, CENPM, VMA22, CLN5, TENM4, FECH, LTN1, NDUFB10, UBL7, CIITA, CEP72, LMNB2, STK24, SF3B6, RPL7, MRPL55, POLR1G, CCT8, RNF126, AGTRAP, MICU1, TSC22D1, PSMC1, RNASEH2A, PSMF1, JPT1, RIF1, COPE, TBC1D20, RPL24, NUP93, NUDCD2, TBC1D23, SUPT4H1, ARHGEF39, TLK1, MYH9, GAS2L1, KLHL11, SLC38A2, RPL14, UBE2J1, BTBD3, ANKRD13C, ZNF24, NIT1, RAB6A, SLC26A6, HACD2, IL20RA, RIOK2, RIOX2, BET1, SYNM, BMS1, AP2B1, VPS18, EDEM3, EMC8, UTP23, STARD4, TRPC4AP, NUPR1, MRPS7, PLLP, COPG2, R3HCC1L, TRPM7, POMGNT1, FIS1, ARHGAP12, SDHC, PHF3, SENP2, NDUFB6, USP40, PDLIM7, DCAF8, LBHD1, RPL36AL, SNAP23, SAFB, LRP10, CCDC82, DNAJB12, DDX42, ADSS2, PRKD2, XPR1, SINHCAF, SLTM, UBR2, CHMP7, LNP1, MCOLN1, TINF2, SERBP1, THUMPD3, NLGN4X, PIK3R4, MTIF3, PDCD10, PTPN2, STRN3, PLD3, CSTF2T, DCAF15, MLF2, CASP2, DOK4, PDHB, ABI1, TUT7, PSPC1, MAK16, FAM114A2, GOSR1, MCRS1, NAA11, ZC3H13, EDEM2, LIG3, KRI1, DDX3X, ZNF416, SAP30BP, PALS1, CDC42SE2, PROSER3, STAT1, ADIPOR2, TGIF1, TALDO1, SOWAHB, TM9SF3, TRAF4, ANKFY1, MOB1B, LIN54, HMGB2, TRAFD1, RNF212B, NUP35, TSTD2, PLRG1, CTTNBP2, ASB13, VPS4A, SEC23A, MAD2L1, KAZN, PPP5C, CLDN12, SLIRP, SPINT2, RAB3C, HOOK3, USP47, AP2M1, CDC42EP1, AFG3L2, ATIC, TWF1, CNPY4, PIGW, IFT56, CALD1, ORC6, ADPGK, BMPR1A, GTF2H3, YY1AP1, KLHL12, SSBP1, MCM6, PLK4, ZNF169, IFT52, KMT5B, MFAP1, EPHB3, ATG12, OIP5, PARS2, MAP3K9, MOG, STRADA, CYB561A3, G2E3, RAB28, LTA4H, TEX2, FARP1, TRAPPC12, DBT, PCNT, NCAPG, GALNT3, DERL2, TANC2, DARS2, NFX1, CYB5R4, UHRF2, TBC1D10A, EMC1, UBE2C, OTUD5, TAGLN2, ERAL1, ISCU, PUS10, SLC20A1, MRTFA, ARPC2, UBE3A, GIGYF2, SDHA, MCF2L, SIAE, PTPN5, PLCB4, ARFRP1, KCNH2, NDUFV1, SUGP2, ZNF646, INCENP, WDR5B, ERH, DESI2, TTLL12, MALSU1, ITPRIP, HIC2, OARD1, BBIP1, FGFR3, SEMA4B, KCTD8, PRDX3, KCTD20, METTL16, PSMD6, ALG3, PCDHB8, TMEM230, TBCC, ARF6, KIF18B, SLC5A6, SLC35B4, CNTROB, OGDH, SRR, MIX23, TRPM6, PTPN1, BPNT1, GPX4, SPDL1, LSM2, YARS1, NEMP2, MMS19, EIF3E, HECTD3, ZNF197, SRP54, OTUD3, COQ5, KIAA1328, FNBP1, SEC63, MFSD8, NHERF1, ZFP3, SUCLG1, COMMD6, XRCC1, NIFK, KAT7, BBS12, ZNF106, RB1CC1, MRPL43, FUBP3, ATP6V1C1, C2CD5, CADM1, RPL38, BAZ1B, RPS6KB2, SETDB1, NOL10, MEMO1, HMBS, RND1, THRAP3, MTHFD1L, CRYZ, RPL6, TSPYL2, HERC3, GRAMD2B, SRSF6, ABCB1, PIGU, TUT1, TFDP1, LYPD1, RAD23A, NIPBL, ANO9, ACER3, ASCC3, MIGA2, LMNB1, MTA3, LYSET, RBMS1, UBA3, POLD4, MCM3AP, NPTX2, ZC3H18, ACAT2, ANKRD54, ITM2B, PSMD4, ERBIN, POLR1E, ACBD5, MIF4GD, VTA1, VIPAS39, PRRC2C, MRAS, MRPS25, DEK, MYO1D, TMCO1, NTAN1, PELO, SACM1L, MARVELD1, INTS14, CAPZA1, KNTC1, OSBPL2, MPDU1, EIF3CL, RAMAC, PSMD12, ERI3, RAP1B, LAPTM4A, PYCR1, ZW10, PCNX1, PKP2, DPM1, FLII, NAGA, WDR33, EIF3G, DNAJA3, MAN1A2, STX5, HNRNPK, TFAM, BCL7A, DHTKD1, HINT2, APAF1, CLSPN, WDR46, EFNA4, RPS16, MCM9, SMCHD1, PPP2CA, NEDD8, SIRT7, G3BP2, PES1, AMFR, FYRD1, HGS, CCP110, CAB39L, JDP2, NDUFA9, NDUFS7, KIF5B, MGST3, UBXN4, SMARCA5, DBN1, POLR1A, ANKRD13A, UBXN1, AOX1, PSMD1, ACOX1, B4GALT5, DENND1A, TBCE, HECTD4, RAD54L2, GFM2, PSMA7, STUB1, PSKH1, RPL9, NCLN, FADS3, DESI1, CLASRP, PRKAR2A, ZIC3, PRMT9, PJA2, SF3B3, RCOR2, PFDN2, RNASEH2C, DDX23, ASF1B, KLHL40, PRDX1, PPP1R13B, CAPZB, MIB1, RAD23B, ACP5, CDC7, FUT8, DNA2, PSMB1, NAE1, CECR2, ARSA, ZFYVE9, TPRKB, CLDND1, MSL1, ANP32E, UBE2Q2, CASC3, ANP32A, MPHOSPH6, VPS39, CUL7, POGZ, EPN1, PDE6D, MAP3K2, MCM8, PINK1, IRAK2, SCAMP3, CCDC86, KBTBD11, PLEKHF2, VAV3, CENPU, CCDC134, INPP5B, NDUFB2, GNAQ, ELK1, SEL1L3, MIIP, WDR53, CFL1, TMED10, YWHAH, TPRG1L, SYNPO2, DTD1, OS9, CCZ1, RPS6KA2, FURIN, MRPL22, DRG1, NOP56, CC2D2B, PRIM1, SRP68, HEXIM2, ALKBH5, MVB12B, CCNL2, LASP1, HERC2, SH3BP1, CORO7, NRAS, CLASP1, CTTN, TRIM41, GALM, LTBP3, PIF1, PHC2, ACO2, SORBS1, PCBP2, DNAJC10, ESF1, STARD10, BUD23, GOLGA3, NEDD4L, CPT1A, PROCA1, TMEM165, ATXN1L, ST3GAL6, MICAL3, POLR1B, ZBTB4, SPPL3, PRPF39, DYNLT1, KNL1, SBF1, MTMR6, DSG3, RCN1, ACOT13, RHOA, LANCL1, EIF3M, CCDC51, RPS15, EHMT1, ERLEC1, EXT1, SLC25A17, SMARCD1, TPM4, COQ6, ROCK2, NUDT3, MBD2, RNF123, BUB3, HAUS2, PPP6R3, RPP30, EBP, PSME2, DAZAP2, TOP1, IFI44L, DDX59, PSMC5, GANAB, XRN2, CREB3L2, FAM78A, ANKRD27, RDH11, PFN1, MBTPS1, FAM193B, CCDC59, POLD2, RIDA, CIAPIN1, SPG21, NELFA, PLIN2, KBTBD3, LARP1B, SLC25A40, FRAT1, IPPK, ARFIP1, EED, FSD1L, WASL, SNX27, USP8, LMBR1, LSM3, SPOPL, TTF1, LIG1, RACK1, CEP170B, PRIM2, RFK, MAPK8, RPUSD2, SET, N4BP2L2, KIAA1143, PPP1R37, MFF, RIT1, TPP1, TOMM70, HDAC8, TRIML2, IL1B, MAD1L1, RPRD1B, MARK1, PANK3, SNRPF, RPL11, FBXO22, TIAL1, DHX35, TADA2B, SEC11A, RC3H1, ABCB6, DNAJB11, HPS1, UTP15, INPP4B, F2RL2, ARHGDIA, EIF4E2, ZNF207, BRIP1, CDC45, ZNF281, UTP25, SLC29A2, PRMT5, PCNX3, RBM5, FTSJ3, SLC19A2, PDIA3, GTF2I, GTPBP8, SEL1L, RRP12, TRA2A, MADD, KLF12, MAEA, NT5DC1, SCAPER, B4GALNT4, ST13, FBLN2, CUTC, OSTM1, ATL2, TMEM208, MTMR2, ZFAND4, HYCC2, IGSF5, SLC39A10, RRP36, EPRS1, KLHL28, ZNF385A, CETN3, SPTY2D1, RBM48, CLCN3, APTX, GCC2, RNF13, RTKN, AP1G2, RBCK1, GALNT11, GTPBP10, ITGAV, P4HB, SDF4, PSIP1, NABP2, PUS7, UGGT1, TRAPPC9, AAK1, SNRPC, SARS2, TXN, RBM4, SREBF2, COG5, TRIP11, FNDC3A, ARF4, CCDC142, SPIDR, ARFGAP1, SNX17, PSMC3, EXPH5, DNPEP, CHML, AGRN, ATRX, FBXO8, DDB2, EPS15, MSH6, B3GNT3, TCP11L2, ALDH18A1, PCNX4, TMED2, RALGPS1, C1QBP, CFL2, SPICE1, TERF1, SERINC1, TEFM, RCL1, GON4L, VPS26B, TP53BP2, CEP164, RAB35, PRXL2A, ASCC1, TJP2, SMYD3, PSMB5, ADAMTS3, DKKL1, RPL13A, NAA40, UBE2L3, TMEM67, DPPA4, RBM19, HNRNPUL2, GPR180, HARS2, CALM1, SLC25A33, COPS5, DUOXA1, ERGIC1, VPS33A, ANAPC4, KARS1, ESPL1, VASP, ZNF706, UBE2V1, BRI3, NEK2, DDX28, ECD, STRIP1, DOCK7, IFT122, CBX2, NDUFB5, GDI2, RALBP1, NFU1, ARHGAP28, MED15, CEP250, CIAO1, HNF4A, OGA, RPS18, ATP6V0C, PPP1R2, EXOG, RETREG2, RPL7L1, FBXL5, ESYT1, CHD2, EXOSC3, PLAA, NAPEPLD
